Paper: PMC13753672 (part 3 of 61)
Source: Rummagene, which extracts columns of genes from supplementary tables. Genes are given as human symbols even where the study used another organism, and not in the table's order.

Column: PTR-40-6154-s001.xlsx-Sheet1-Unnamed_5
Genes (2461): KPNA2, CCDC148, BRWD3, IZUMO4, ASAH1, PCDHB16, MANEA, NSRP1, ADAMTS6, CENPQ, KBTBD7, VEGFC, TAX1BP1, RB1CC1, TGFBR1, CCDC66, KANTR, DCN, OAS2, GGH, WASHC4, PPFIBP1, COL6A5, BET1, CWF19L2, TRIM24, NPNT, FZD5, IL18, CHMP1B, PRC1, CNOT6L, MAN2A1, GABBR1, RNF170, MEGF9, COPB1, ZBTB38, COL12A1, KRIT1, GLCCI1, PNPT1, MYOM1, REL, ZFP14, STEEP1, KIRREL3, NCOA2, TSGA10, ZBTB33, TNFAIP8, MVD, LGALSL, SLF2, PRKCG, ZCCHC7, RNF144B, LPCAT2, DDIAS, PANK3, WAC, KRR1, RND3, RBM7, PALS1, SLC39A10, STAT2, THAP2, CFAP97, KMT2E, COL3A1, CCDC141, RBM4B, SBNO1, NABP1, DHX58, G2E3, SUZ12, RNF32, NOX4, SORCS1, GOLGA4, BRIP1, OPN1SW, GPR173, CENPE, DSE, PBX1, MNS1, ZBTB11, TXLNG, TNRC6A, MINDY2, RABGAP1L, AKT3, H2AC6, SLC26A2, TRAK2, MTSS1, COL5A2, MECOM, ELAVL2, TUT7, PCYT1B, TCF4, DCAF6, SNX10, UNC13B, HYLS1, PCM1, STXBP3, PLXNA2, EML4, REV3L, SGCD, ADRA2A, AGO3, BTF3L4, SNAP23, HYCC2, PMS1, ORC3, UPF2, RNASE4, GEM, SP3, PPP2R3A, CWC22, DMAC2L, TMEM95, AKAP12, ARNT2, CHADL, CEP295, PRKD3, MFSD2B, CDK6, SYNPO2, NTRK3, CEP57L1, RBL2, EPB41L2, CARF, TRAPPC8, ZBED6, MLLT3, PRSS27, PROX2, NPM2, LRRC56, CHUK, GIGYF2, ZEB2, FXR1, FNBP1L, TRABD2B, HCCS, MMUT, APBB2, CDKL5, ATXN7, DDX5, PHF20L1, ALMS1, GBP6, ATP11C, OSBPL8, HACE1, CASP1, ZBTB1, SOS2, TMEM170B, ROR1, NCOA4, FAM161A, ANKRD1, KRCC1, LCA5L, TRPV3, BPTF, ZBTB26, ZFP37, DYNC2I1, GPR88, SYNGAP1, ACSS2, ZMYM4, LNPEP, CBX5, FES, DYRK2, CASD1, TARS3, AXDND1, SSR3, NAA15, SPIN4, CCNG1, CDC14A, BBS10, MBTPS2, CIBAR1, PI15, TRIM33, PDE8B, ARMCX4, RPF1, PHF6, SPARCL1, DMXL1, FKBP3, ANKRD28, ARL6, MFAP4, CEP135, CUL3, SANBR, LAMA4, DTX3L, FBXL3, LDLR, RGS11, NLRP2, DACT1, ASAH2, TAF1D, FGFR2, SOWAHC, COL27A1, APOL6, RSPRY1, TMEM184C, MTO1, IKZF2, ATG4A, FAM180A, HPF1, INTS6, ZBTB41, SMC3, VCL, EBF3, KMT5B, LPIN1, DYNLT2B, GDPD2, LGALS4, KATNAL2, GP5, RNF213, MTERF2, BNC1, CERT1, EIF3E, SYNE2, LIN7C, FBXW7, SPTY2D1, KBTBD8, ACBD5, ACADSB, FASTKD2, NEB, PLD1, VEGFD, ASXL2, TRAPPC6B, APPL1, EIF2A, NCKAP1, CDHR1, GTPBP4, AHNAK, AGTPBP1, UGGT2, FAM111A, NPR3, PPWD1, CALHM5, KIF15, CDK19, GBP7, HMGN5, TRPS1, GOLPH3L, MYO9A, ZDHHC17, TASOR, TBC1D15, NPFF, RPS6KA3, ZBTB18, OSR2, MEIS1, CELF5, VWA5A, MEF2A, NAE1, NXF3, IRAG1, TRIM13, GAB3, CEP170, MYNN, SLC7A3, COL4A4, STX17, SYNCRIP, DOCK4, CEP112, MYL9, SETX, STK17B, ODF2L, BMPR1A, FMN1, ZFHX4, PRKAB2, FANCM, HERC4, DNAJB4, UVSSA, ANKRD26, RTL5, SRSF10, CLASP2, SAMD8, ARFIP1, TRIM7, ARL5A, YPEL2, ZNF292, PHIP, ATG10, ZFPM2, SLC36A4, CCDC14, KIF16B, EDN1, ZXDB, MT-ND4, ARL5B, PLXNA4, PDZD2, ATP7A, GXYLT2, TRIM21, GPRIN3, FYCO1, NFIA, EFCAB7, ZFP36L1, UBN2, QKI, KATNBL1, SPRED3, REP15, AP4E1, KNL1, CYP2S1, CSGALNACT1, C1D, RPS6KA5, RTP4, GSK3B, SNAI2, MTX3, SREK1IP1, ATP7B, STAM, PAPOLA, GUF1, ZDHHC21, GNG12, GLP2R, HDX, CAPNS2, SRSF11, RPRD1A, ATAD1, NEK7, IK, LIPG, CCDC171, SLC8A1, TAF9B, GTF3C3, WSB1, ZFAND1, ARHGEF9, JADE1, CHIC1, DST, CUBN, RAPGEF6, PTBP2, PDS5A, CFAP69, PIPOX, GFRA1, IQCB1, GPC6, SCAF11, SAMD5, MASP2, ACAP2, TRAPPC2, DNAL1, HLTF, PLEK, PLAU, PGAP1, ATAD2B, STARD6, ARHGAP26, RAP1A, PEX13, DCLK1, HMGN3, CAPZA2, DIAPH2, LARP4B, CMPK2, UTRN, IKBIP, SLC5A3, TCF7L1, TBX6, HOXA2, VPS54, AP1S3, ANXA1, PPP1R3C, KIF1B, ATAD2, NUFIP2, FAR1, MTREX, SACS, STARD4, SLC25A46, GPER1, CCDC39, UBE3A, DDX50, MNMIP1, PRSS23, RNF138, POSTN, PRAM1, DRP2, NEDD4, NF1, CEP128, ARL13B, PRPS2, TMTC3, SCAPER, ZBTB4, ZKSCAN2, TEAD1, MOSMO, RBBP8, STARD10, NRBP2, TCEAL8, PLK4, ITGAV, COL8A1, DOP1A, LZTFL1, ABRACL, MYCBP2, DPM1, AMER1, F3, LARP7, SPON1, SYNC, PDE4B, ZBTB6, GPBP1, MOB1B, CLVS1, RFX7, CAPZA1, ENPP5, KTN1, TBL1XR1, TBC1D23, NR2C2, POLR3F, STAG1, SEC23A, AACS, H2BC9, KRT19, ROCK1, C1GALT1C1, ZFP57, PGGT1B, ETAA1, TMSB4X, XRN1, TEX9, CDC42BPA, TPK1, KIF5C, SMCHD1, CAMSAP2, ATP1B2, CKAP5, MTERF3, CTBS, KAT2B, GPR75, CFDP1, PTN, RPS6KB1, BBS5, LOX, CARNMT1, CD248, MIER1, ACLY, EMSY, PRKCZ, MRPL42, MEGF11, ACSL4, CAPRIN1, CNTLN, MTRF1L, ZFP2, ANKRD16, NDRG1, TCN1, AP3S1, SPATA6, PHACTR1, FAT4, ADAMTS1, TSC22D2, RANBP6, CD2AP, STAG2, NPAS3, NBN, DOCK11, PEG3, CCN4, LIG4, SLC12A5, GPATCH11, EIF4G2, MAP3K1, OLA1, CEP290, PEAK1, PURB, THSD7A, TERF1, LRRCC1, TBC1D12, ZFX, SRSF5, PCDH7, NOXRED1, CACYBP, PURG, IREB2, FKBP14, RALGAPA2, EGR1, MED13, THRB, PAPPA, PNRC2, CALML4, PIGA, DDX10, DHX36, PIK3R1, KRAS, ZZZ3, DNAI7, SLC17A9, EGR2, ZMYM6, ZC2HC1A, TPR, ZC3H12C, SCLT1, SCN7A, TTC3, SVEP1, HAS1, HSF2, LPP, TMEM245, AKAP9, NPY1R, FHL2, RSBN1, SNAPC1, ADHFE1, SON, PPID, PPP1CB, HMGCR, PCDHGC5, GIPC3, NECTIN3, RORA, CDKL2, CAST, SH3RF3, SNAPC5, ABLIM1, MR1, CPSF6, JRKL, PAK3, B3GAT2, SESN3, SLC18A2, ZSCAN30, PDE7A, PUS10, IFT74, BIRC2, RELCH, PPIG, ATF7, LCA5, IRS1, CREB1, PTPN2, APOOL, EXOC5, PID1, NIN, PSD4, GCC2, SLC25A40, VAMP2, SCOC, PDLIM5, REXO2, RGS9BP, NUP210L, SMC1A, TTF1, TMEM87A, FBXO30, PGBD1, NSDHL, MAML2, HSD11B1, GRIN3A, HMMR, FRK, COL28A1, FLT3LG, DIPK2A, TIPARP, ANKHD1, CELF2, COG5, RC3H1, RASGRF2, DZIP3, BICC1, CDADC1, LRRC58, FAM107A, SERPING1, RIF1, SLC25A24, OSGEPL1, KDM4C, CCNT2, DYNC2H1, BOD1L1, SCRN1, FAM13C, HAUS6, DENND1B, SSB, YAE1, GNPDA2, TRDMT1, FUNDC1, NEK1, VPS41, CIP2A, MOSPD1, OGN, MPP7, PRRX1, TLR4, PNLDC1, ANKRD44, PHKB, DHX15, CCDC25, PYROXD2, SENP8, TSPYL4, PREX2, RBM41, TMEM68, CMC4, GPR137C, THSD1, HPS3, SLC25A35, GLIS3, MEIS2, CXXC4, AVL9, FAM199X, UBE2W, EPS15, CNGA2, SCD5, TLR7, ZEB1, POLK, RBM20, ERRFI1, AKAP7, DENND4C, JARID2, TBC1D32, KDM6A, MTF2, NCK1, ARID4A, IFIT3, MID2, CCDC18, VAV3, DENND11, CDK13, H2BC4, ISG15, XPR1, SWT1, TRMU, RAB40B, BTAF1, CKLF, SLC30A4, OMD, KLF7, OCRL, PRKDC, COL9A3, FBXL22, AGER, RFX3, MAP9, KLF12, TOPORS, PNISR, XKRX, CD109, CRK, MT-ND5, SLC3A1, MTHFD2L, CYRIB, ZSCAN18, TMX1, RPE, ABI3BP, XPO1, CPLANE1, RIPPLY1, SLC12A6, GRK4, BZW1, SNED1, CALM2, RASGRP3, E2F5, CCNC, SYAP1, CENPC, ATAD5, DHRS9, TLR3, CD46, CDH11, ZFP62, TRA2A, ITGBL1, HIPK4, DGKI, CFAP43, HDC, TLK2, HOXD4, GABPA, RPGRIP1L, PROB1, TMED5, C3, QSER1, RAPGEF2, IMPG2, RADX, CNOT6, UHMK1, TNC, NMRK1, FERMT2, ARL15, SAMTOR, KIF11, IDI1, NUSAP1, PROKR1, IRGM, NPAT, MSI2, TIGD2, UGP2, GNAI3, CDC27, GCNT4, AFF4, USP16, GLIS2, ATXN3, CRIP2, PRKG2, KLHDC8B, TLE2, SMC5, DEPDC1, SLC25A27, KDM3A, PTK2B, SP4, CCDC138, CCDC50, FBXO3, TAOK1, IWS1, AZI2, WWP1, TUT4, APLP2, WNK3, ARRDC3, RLF, USP33, GABRE, PPM1E, ZNF445, CEP192, CUL4B, LMBRD2, SLC2A13, TBR1, AFTPH, PCDH19, ERCC6L, FAM76B, KRT7, PI16, BLZF1, MTMR7, CPD, PBRM1, MZT1, TANK, STXBP5, PDCD10, PSIP1, TMEM67, DEK, DPT, NUCB2, IL13RA1, RSRC1, CP, MBTD1, CSNK1G1, SPON2, HGF, HERC1, PPBP, RAB8B, STAT1, NEMP2, SAP25, RASSF2, NCOA1, CPED1, CFP, TBC1D8B, MVK, SUGCT, SYNE4, PCDHB14, RNF19A, PHEX, NR2F2, U2SURP, NIPAL1, MAP2K6, SLC1A3, CD274, PHTF2, ZC3H7A, STX1B, PARP9, ALG10B, CAV1, STYX, FAM133B, CSGALNACT2, IRF7, RAD17, NOP58, FAM114A1, MIS18BP1, ZKSCAN1, GPRASP3, CCDC82, SMARCA5, BRAF, ECM2, GK5, NGLY1, BIRC3, TEKT2, PUS3, HNRNPH1, PUM2, TMEM126B, TIMM21, CETN3, YIPF6, RNASEL, KIF5A, ANKRD35, MIMS1, CHD1, PCDH18, SPACA6, WNT10B, UBE2V2, LRBA, CCAR1, AP1S2, SPTBN1, PFKFB2, F5, ORC4, USP53, UPK3B, MMP9, TRIM68, PHF3, TMEM168, PLA2G4C, GALNT1, GRPR, PPARGC1A, SKIC3, SMIM15, CDC50A, ZFR, TNNI3, ABI1, PTAR1, SLC16A4, DLD, PDZD8, GHR, MSANTD1, EIF3A, USP18, CASP4, INSIG1, ASPN, CPEB4, GTF2A1, SHOX2, ATF2, MT-ND1, HSP90B1, HSPA12A, CCPG1, SLC25A32, RIGI, CSTF3, FBXW10, JMY, DNAJC13, SS18, SP1, SNRNP48, HTR2A, ZIK1, PIGN, TRIM23, ADAM10, NEGR1, SLC5A5, CD160, CUL5, NUDCD1, MTMR6, IGF2, COX20, CCDC186, ARHGAP32, TMEM255A, LRRC17, SLC25A23, AKNAD1, TULP4, NMI, USP47, ERICH3, PWWP3B, SERPINB8, MMAB, SHROOM3, NRIP1, DZANK1, GLS, ELMOD2, EOGT, FAM8A1, CORO2B, TMEM72, NR6A1, WDR37, KDM7A, RARS2, ANLN, TMEM123, ARID2, LEPR, CD34, RSRP1, CSDE1, SASS6, CBX3, STX11, MOSPD2, ARB2A, MT-ND4L, NR1D1, MBLAC2, GPALPP1, SMC2, CHPT1, KPNA3, HNRNPU, CYLD, OTUD4, TLR6, LYSMD3, MBNL2, VCPIP1, CEP350, SCYL2, CEP55, CREBRF, MEIOB, EXOC6, MBIP, MTUS1, DNAI4, BIRC6, FNBP4, HYKK, AKAP13, HSD17B7, VCAN, KAT6B, XPA, RAB11FIP2, PDCL, MGA, BCLAF1, TCEAL1, AFAP1L1, EIF2S2, HSP90AA1, RBMS3, ESCO1, IL1RN, GLT8D1, NEDD1, GKAP1, PTGFR, ZHX1, CC2D2A, WDR26, RPGR, USP25, DGKH, ATXN1, PPIP5K2, PPP1R3B, UBD, DOCK7, RANBP2, PTBP3, MSL2, TOGARAM1, ZYG11B, WDR72, BNIP3, SMC6, TENT5A, H1-3, DMTF1, TG, DOK3, OVGP1, RERG, LRRC55, SMARCA2, SLF1, NMD3, ACOT11, ABI2, TINCR, FAM169A, PLEKHH2, CUL1, WDR43, RALGAPA1, LMOD1, ANP32A, SLC9A9, FKBP1B, ALKBH8, FCHO2, TBXA2R, PDIK1L, PRP4K, FKTN, ZBTB20, CHD9, HSPA4L, CCL28, ATP2B1, CLIP4, SV2A, POLR2B, HTRA4, CCDC73, MUC2, ACTR6, ASH1L, PNMA1, FAM135B, MYO5C, NSUN6, CHD2, NOD1, BRWD1, ARHGAP5, ALDH6A1, EFCAB3, NMT2, TDRD3, HACD4, SKA2, ZRANB2, PAQR8, ARHGAP21, SH3D19, CLDN19, LPGAT1, NXT2, WNK1, ATP2C1, YPEL4, HSPA13, RB1, LFNG, IL15RA, ISLR, SELENOT, SLC35A5, VGLL3, TSPAN2, LAG3, TRNT1, HERC6, XRCC4, ARSJ, TYW5, CEP85L, BIVM, PRPF40A, RAB5A, PHYHIPL, RNF6, MPHOSPH8, DNTTIP2, ULK2, MT-ATP8, TLR1, OLR1, SDCBP, CALU, MPHOSPH10, APC, PLAA, SPCS3, LPL, MTMR1, TMEM167A, IFITM1, TNKS, DDX52, PTCH2, COL4A5, HAUS3, TAFA2, LDB3, TRIM17, COLEC12, ANKRD17, RBBP6, BAZ1A, SNX16, TLCD3B, CREBZF, KLHL15, WARS2, ECHDC1, TOP2A, MAP4K3, NAA30, IGIP, GGT6, DHX40, PTS, FGF2, FNDC3B, MAPT, CANX, INTS8, CCDC47, DTNA, TTBK2, ADAM9, CXCL17, RSAD2, RLIM, MROH6, RSL1D1, SHLD2, AHCTF1, PCDHGC4, ZC3H6, PLS3, CFLAR, SEMA6A, CNOT1, DAAM1, PCDHGA2, GTPBP8, DNAJC2, IFT81, ARID3B, PCMTD2, RAB30, IPO7, UGCG, PRKCA, KMT2C, GXYLT1, ABHD17B, MTRF1, KIN, ATOSA, SBF2, ITGB1, C2CD5, PLCB4, CEPT1, PPL, CTDSPL2, PDZK1IP1, NCAPG, TRIM43, LRCH2, RNASE10, LIFR, PLSCR2, CYP11B1, LRIF1, DNAAF3, OGT, UTP14C, FAM20A, ZC3H11A, DCP2, ANKRD49, PCDHB15, CELF3, REEP1, CAMK1D, RGS2, GULP1, TTC33, APPBP2, P4HA3, GSAP, CHML, IL1R1, TRPM7, SC5D, KLHL7, ZKSCAN7, SP100, NOTCH3, GAS2L3, SEMA6D, PWWP2A, RAPH1, CCDC169, CCDC90B, CAMK2D, ACTA1, PPP4R3A, DMPK, MED14, SLFN5, MRPL50, CGGBP1, PRR22, SNX2, CXCL10, ADAM33, DLG2, USP37, RSF1, NADK2, DNAJB13, CTSO, HERC3, NKAPD1, TBC1D19, H2BC21, PARP14, CNTD1, EIF2AK2, EIF4EBP3, ZKSCAN3, RBBP9, ARHGAP42, DYNLT3, IL1RAP, MIB1, TAF7, NDC80, SYNM, SLC66A3, ARMCX3, MASTL, AJM1, AGBL2, ZMYM2, ZNF148, LENG8, CLTC, THOC1, MT-ATP6, GPR162, TGS1, DMXL2, BBX, PJA2, BBS4, RIC1, IMPACT, RINL, MEDAG, TBCE, ZNF260, SAMD9L, TMED8, HECTD2, PPM1K, CDON, ADGRD1, SCAI, PRXL2C, CLOCK, KIDINS220, GCFC2, PSME4, CCDC191, GFPT1, PLEKHA1, MATR3, SPPL2A, SRPK2, HAL, FAM120C, DYNC1I2, PITPNM3, RWDD3, DDX60, CSNK1G3, STXBP4, SH3BGRL, CFAP46, TNMD, LNPK, EIF5, INHBA, AGPS, SVIL, CWC27, PCDHA3, PLAG1, ATRX, PRRG1, SELENOP, SNAPC3, H2BC6, VEPH1, RGS5, GPCPD1, SPIB, POLR1F, GPC4, COPS2, PPP4R3B, SPATA7, PRKAG3, METTL4, CCDC17, MBNL3, FOXN2, JAK2, TAGLN, CCDC88A, KLF8, NCOA7, RBM5, TBC1D31, ZFYVE16, S100PBP, SERPINC1, ADCY1, TMOD3, MEGF6, PABIR2, RFTN2, ERGIC2, PSD3, YTHDC1, ALG6, SERINC5, SP140, ZGRF1, RMDN2, ABCB11, LSS, SMARCA1, DNAJC3, NRG4, ECT2, ATXN7L1, N4BP2, MIA3, RASAL2, KCNAB1, RNF207, CLK1, EYA1, GANC, ATP11B, CDKN1B, CAPRIN2, NUDT4, ITGA1, SF3B1, RNF146, RAB18, TDRKH, FBLN5, APOD, CEP95, TARDBP, CD247, FAM13B, BMPR2, RABGAP1, CFAP36, CD72, CHMP5, FXYD3, GMFB, IFIT2, PDS5B, USP15, CAPN7, USP34, USP32, EPM2AIP1, DRAM2, NSUN3, PERM1, LRRK2, NFAT5, LATS1, UBE2G1, SLC35B3, RO60, OSBPL9, FGFR1OP2, GPHA2, PRPF39, PILRA, SLC5A9, EML6, SULT6B1, MAF, UBE2Q2, ABCB7, STRN, PAPOLG, XIAP, RAB27B, R3HCC1L, NBEA, MTM1, TIA1, PANK1, L1CAM, IFT25, FMR1, TRIM6, ABCA9, ACER3, MIPOL1, JADE3, KDM1B, WNT2B, SEMA4G, SEC63, UBXN2B, TOP2B, MACF1, VPS13C, MICU3, CAV2, ZNF318, ADGRE5, SUSD2, NR3C2, FBXO48, ARID4B, UGT1A1, TUG1, PDP1, ENAH, GEN1, CABYR, SACM1L, SENP6, TMX4, PKNOX2, TAF9, GNRH1, MIER3, NR3C1, SDC2, HNRNPA3, MSANTD4, FGF17, LUC7L3, STEAP2, SNX4, NAT2, DSEL, TPPP3, YTHDC2, USF3, ITIH2, TRMT11, SETD2, ZSCAN26, EXOC2, CREB5, KCNN3, RBM43, NHS, PNPLA8, STK38, AFAP1L2, YOD1, GOLGA1, IFT80, MET, RNF13, OXR1, PIK3CA, IFTAP, CCNL2, ACACA, TRPM6, EIF5B, GNG3, RAD50, GPRASP1, MEX3C, GBP2, SPAG1, SLC4A7, SFMBT2, MKI67, RICTOR, ELL2, METAP2, SPOCD1, MARCKS, CCDC77, SOCS4, SPAG9, NCAM1, LRP2BP, MYEF2, TRIM43B, SNX14, PHC3, COL11A1, SAMHD1, KCTD4, DNAJC28, ABCA4, SMG1, VBP1, SIRT1, ARHGAP29, PAPPA2, PPP6R3, RP2, RRM2B, ANKRD12, DNHD1, OGA, TMEM236, OSR1, RASA2, ZDHHC20, CETN2, TRIM2, GLMN, PHF19, TRIP12, CCNL1, CENPF, FNDC1, TMEM44, PMVK, CAPS2, NPM1, SPATA1, TRIP4, LACTB2, HECA, TMF1, GOLGB1, RBMX, MSMO1, AHR, SAMD12, PLCB1, HCFC2, CACNA1A, ACTG2, TNRC6B, ZMYND11, STK38L, POGLUT3, UBR5, SSC5D, ZBTB16, LRRC4C, MTIF2, EFCAB8, FDPS, UBR3, ZAN, ATR, SEC31B, CPEB2, SLK, CALCRL, ELOVL6, DBF4, GPC3, UPF3B, DPY19L4, SRRM2, SNX32, ACSL3, CCDC112, SHOC2, MALT1, PIWIL2, ARHGAP11A, ARHGAP12, CLN3, RMND5A, CDO1, UBR1, LIMS2, SLMAP, SHROOM4, NOL8, UPRT, PRIMPOL, CALD1, RASA1, TAB2, ABCA1, TM9SF3, LMO7, PLSCR4, RESF1, GDI2, RAB9A, CYBRD1, TMX3, THPO, WDR19, PCNP, CD33, TTC14, KIF3A, SCN10A, ALCAM, CHORDC1, TBX18, MIGA1, SYNJ2BP, FPGT, SAMD4A, UBAP1L, SLC38A9, CCP110, ZBTB10, IDH1, GNAQ, AKAP5, PDE3B, MOB1A, CEACAM1, UNC13C, VPS35, GGT7, SPDL1, CHD6, INPP1, THOC2, CEP83, KLHL28, AMMECR1, EMC2, SGTB, TRIM56, FMNL2, VPS50, PELI1, C1GALT1, DCUN1D1, ROCK2, HIF1A, KIF4A, RBM26, YES1, F8, CDC40, UBA7, FAM193B, SLTM, MAP2, PKD2, KMT2A, NRCAM, MYSM1, MMGT1, MITD1, HELZ2, TCEA3, KPNA4, DCHS2, DENND6A, LYPLA1, MFAP5, KMT5C, LRRC39, EPRS1, NEK10, KIF21A, HDGFL3, WT1, HOOK3, VCAM1, FNDC3A, PPP3CA, MAGI3, RABEP1, LPAR4, OXCT1, ASCC3, FMOD, PDE1C, TATDN1, EPHA4, UBA3, ECSCR, CEP70, TCP11X2, CFAP251, USP9X, RMI1, TBK1, ZKSCAN8, SHPRH, SUCO, STRN3, FILIP1L, DDX3X, SYCP1, ELF1, TMEM87B, TFAP2A, MYLK3, CERS4, AGBL3, RSU1, RSBN1L, STX16, CLEC2D, CRISPLD2, CBLN3, GAS2, TENT2, TAF1, CCL20, FHL1, TPX2, MAP3K15, MBNL1, BPNT2, TAF13, MBD5, SPATA9, MKLN1, NSD1, SKIL, SETBP1, KCNK3, PKN2, CAVIN2, SOCS2, TTLL3, NREP, EEIG2, FST, SLX4IP, DLG1, FANCB, SOS1, CYP27B1, LDHD, BDNF, LUC7L2, TRMT13, ARL14EP, PCDHGA12, GBP3, CASP8AP2, KCNRG, MSRB3, KIF18A, HAUS1, RNPC3, SECISBP2L, SULT1A1, TTC21B, CEP162, TTYH1, DRC8, MYLK, DQX1, RHOBTB3, ARHGEF6, LRCH1, ARMCX5, RNFT1, TOP1, MYO5A, PCYT2, POLA1, NR2F6, POU2F1, PTPN4, PYROXD1, TET1, SREK1, ACTR2, NAMPT, TCAF1, EFHC1, SEC62, IPO11, CRBN, METTL14, TAB3, GPR17, STAP2, ST6GALNAC2, ARGLU1, SNX13, PDE5A, ETFRF1, IFIT1, PCF11, GMPS, EDEM3, NCKAP5, LDLRAD4, RAB36, ZMAT1, ENY2, DGKA, UFSP2, KIF14, FNIP1, TMEM191C, TM6SF1, DPP8, SEPTIN10, AP3M1, ERO1A, ABCG2, PURA, NEXN, GOPC, WFDC12, PRKAA1, RIOK2, ESCO2, ZFC3H1, TFPI, ICE2, BNC2, ZCCHC18, MAP3K2, CREM, ALG11, ITSN2, KRTCAP3, TM6SF2, HMGCS1, MYBL1, UFL1, TXNDC16, GNG2, HELLS, CLCN3, SUCLA2, TNNI3K, ADAMTS10, N4BP2L2, LIN28B, KLHL33, CPNE3, FBXO47, YTHDF3, RCOR3, CCDC15, PIK3R3, NKTR, CPAP, USP45, SGO1, RASSF4, ASPM, CDC14B, XPO4, ARMCX1, CBLB, ZNF431, PHF14, PRPF38B, ASPA, ARHGAP31, ATL3, VPS4B, RNF141, OSMR, VIRMA, TJP1, RGS8, OSGIN2, SENP7, ACVR2A, NEMF, TRIM59, ZRANB1, DCAF17, ADAMTS9, EPHB6, GORAB, TASOR2, MPDZ, CDC73, MX1, MAP4K5, BACH1, FUBP1, PDCD4, ZBP1, ARMC2, LCORL, DDR2, GIN1, CCSER2, LYST, WDR47, MAPK8, NFATC3, LIMS1, HOXA3, KIF23, SFRP2, ARHGAP33, NCALD, RBM6, SQLE, ACADM, MDM4, INO80D, UCN2, TRAF3IP3, TRPM3, TM7SF2, DZIP1, ZMYM5, TMEM161B, AOC2, PIKFYVE, COMP, CHM, OTUD6B, ACBD3, PIK3C2A, LAMB3, NAB1, MTCP1, NEIL3, PNN, RNF2, BDP1, CCDC122, IKZF5, BCLAF3, ZUP1, PLEKHG2, FAR2, CFAP210, NHSL2, ERCC6, BRCC3, WBP4, CSPP1, PHLDB2, DBT, PLEKHA4, SH2D3C, DNAJA1, DNAJC21, SLC15A2, EBF1, ARHGEF15, XAF1, ABCA5, HYCC1, MARCHF7, EML5, USP24, WRN, PDGFRA, CACNB2, ATL2, KANSL1L, ANGPT1, BCL2, ALPK1, MOB4, BNIP3L, LEKR1, RSRC2, ARHGEF12, WAPL, CASP12, NHSL1, ERAP1, PDK1, TTC39B, CYP39A1, SRGAP2, MPEG1, VIM, GABPB2, JAM2, TCEAL9, WDR44, PRR18, PCDHGB1, PPEF1, NCOR1, YME1L1, VPS37A, ARHGAP20, TRIQK, SLC35A3, ZBTB37, ONECUT2, ZC3H15, LRRIQ3, FXYD1, SCFD1, THBS1, SYDE2, FLRT2, CCL11, ARHGAP18, AMN1, TXNIP, KIF20B, TNKS2, PRUNE2, STIL, RALGPS1, BTBD8, AMOT, CERS6, ZMYND15, CEP57, CHEK1, EVI5, SERINC4, TRIM69, TPP2, GBP4, UBXN2A, XKR6, CACNA2D1, PPP4R2, MERTK, MYO6, PCMTD1, RBMS1, CLIP1, NFIB, ESF1, NUCLEOLIN, LIN9, ARFGEF1, IDS, CKAP2L, RFX5, TET2, PAN3, ECPAS, GDPD3, SMC4, NIPBL, NAALAD2, PARPBP, FAS, ESYT2, FAM227A, ERI2, ZFAND6, GPR135, PLEKHN1, UBA6, STK3, FBXO11, SH3KBP1, GLT8D2, PARG, PAPOLB, EIF2S1, CHMP4C, BBOF1, CCDC174, CCDC80, EFR3A, HNRNPH2, COL5A3, OAZ3, UEVLD, PIAS1, ADAMTS16, ETNK1, ATP6V1G2, SORBS2, MAGT1, WTAP, KDM5A, XK, ABHD18, GBGT1, B3GNT6, TRPV1, TRIP11, RC3H2, PLOD2, ARSK, GGPS1, HIPK3, RFC1, FEM1C, SLC4A4, MSS51, TFRC, BCL11B, RBM39, SYT12, EHBP1, LNX1, IFI44, INTS6L, TMEM106B, ATP13A3, TBX15, DLC1, SIKE1, OFD1, TRPV2, DENND4A, PTEN, DNM1L, TMEM263, CDKN3, EIF5A2, CNEP1R1, FER, USP8, ADAMTS12, FAM156A, ODR4, SAXO2, DDX46, CLMP, BUB1, RUNX1T1, MT-ND2, LARP4, NPAS4, RECK, TOM1L1, RNGTT, CNOT7, SLC25A36, SMIM10L1, FGF7, B2M, GPR35, MX2, STARD9, LAMP2, CCL5, FYTTD1, BTBD7, TNFRSF18, SSBP2, SH3GLB1, BLM, VPS13A, SMARCAD1, VMA21, UBXN7, HECTD1, PRRC2C, ENPP2, BMAL2, JAG1, SERINC1, KLHL9, ULBP1, PSMC6, GRAMD1C, EPB41L5, HNRNPR, ADAMTS5, SEMA3C, BMI1, BRCA2, TGFBR3L, KLHL24, DIAPH3, CCNG2, MAN1A2, RBM27, ARIH1, HOMER1, SPOPL, TUBGCP5, TCF12, H3-5, SMOC2, IP6K3, SEPTIN7, LRIG2, CASK, AP5M1, KRT15, RPF2, PTPN12, HDAC2, TTK, RYBP, ERCC6L2, VPS13B, MLLT10, HOXD3, NCOA6, WASL, NPHP3, IFT88, ERBIN, RAB2B, FAM135A, DNM3, HUWE1, MORC3, AMT, ZC3H12B, EPC2, TLK1, CEBPG, EEA1, BAZ2B, RDX, GABRB1, TNPO1, KAT6A, IGF1, TPMT, KLF6, PIBF1, NAPB, ABCG4, EIF4A2, CAPN6, AOC3, SARNP, JMJD1C, PEX3, SLC12A2, FSTL1, PAXBP1, SLC30A7, YY2, TNFAIP6, HAS2, KIZ, POLR3G, MRGPRF, UBE2B, CNTRL, CLK4, LPAR6, MIOS, MT-ND6, LRP6, ACTA2, SPC25, PICALM, KCTD9, RBM25, CROT, KIF5B, ZC3H14, PPP2R3C, COL4A6, H2BC8, LANCL3, GPR85, NUDT12, PPP1R12A, HTATSF1, RUFY2, SHCBP1, MAP1B, SSH2, NBEAL1, DCLRE1C, CAMK4, ITCH, SCN2A, GGNBP2, TRMT10C, ABCE1, CDC37L1, DENND10, SLC7A7, RNF139, ARCN1, CSE1L, ATM, DPEP2, FAM151B, ADGRG6, SLU7, DHX9, SLAMF8, PLPPR3, FAM107B, TUBB2B, ZC4H2, ADSS2, CLCN6, PKIA, SLC35G2, CNOT2, SYNE1, DDO, PRR14L, TNR, POLQ, IQANK1, USP1, MBD4, SEPTIN2, ANKIB1, RAP2C, ADAM22, PPIL4, PTGER1, NCAPG2, AKAP11, SDCCAG8, GLIPR1

Column: PTR-40-6154-s001.xlsx-Sheet1-Unnamed_6
Genes (409): NLRP10, TYMP, NRXN2, IL6, MMP8, TCN1, CHEK2, GTF3C5, TK1, UBC, GJB4, ICA1, MCM7, MCM10, ERCC6L, ASB4, EREG, KRT16, LRP8, CPT1A, TCF23, ATP13A4, EXO1, TMEM179, GSTO2, KLF11, BTBD18, DGAT2, COPRS, GSTA5, LGALS8, SLC25A5, CTSD, NUDT15, PTGS2, CSF2, CCL2, RRM2, SLC7A11, RNF183, BLVRB, HMGA1, HAVCR2, RECQL4, KLK9, MMP10, TLR4, GDPD1, KLK10, SMAD7, CD300LB, COBLL1, DNA2, CD93, MMD, PRR7, CD24, NXT1, PLK3, DNAJC12, RGS4, PGD, LGR6, EPB41, CDC45, CD14, PHOSPHO1, SLC20A2, CTSL, RPA1, NR1D2, TLR7, PRRG4, SLC22A23, IL1A, AGRP, RND1, PTGS1, GIPC2, PLCB2, TXNRD1, SNTA1, ABCC4, BCL2L15, TGM3, ARC, PPARG, GSTA2, FRAT2, FOS, ASTN2, PIK3R5, GP1BA, PLB1, KCNJ15, GPC1, SLC66A1, BRICD5, RHEBL1, DNMT3L, RASGEF1B, POP5, CYFIP2, OIT3, GCLM, CDCA5, BBLN, ADH7, IRS2, FEN1, GPR137B, ASGR1, KRT76, THRB, UAP1L1, ACSBG1, GPATCH3, KLF5, CD68, DUSP1, IL18RAP, EGR2, KLHL21, CENPU, PKP3, ABI3, HASPIN, EPS8, RPA2, CCN1, KANSL2, VGF, NYX, IL4R, SYN1, SLC15A3, CBR3, NRN1, HPDL, FANCD2, MYO16, BPGM, ID2, CSTL1, GSTA3, TMT1B, PTGES2, GDA, NFATC2IP, EID3, PSCA, ITGB7, ATP8A2, OBSCN, EMILIN2, NGF, VNN1, SCO2, SAA2, IER2, ANKRD66, GRHL1, CHAF1B, DSCC1, SLCO4A1, TCF19, SOD2, PRDX6, ADGRF5, DMKN, MAMDC2, LRRC8D, ZFP36, KRT17, HSPH1, SHTN1, NQO1, MMP3, CYB5A, GCH1, OLFM1, CSF1R, CTSA, UFSP1, SERP2, CALR3, DNPH1, SLC48A1, TAFA5, LRRC24, SLC20A1, DUSP3, SCARB1, FTL, MREG, ATP8B4, NAV3, CCL8, MAPKAPK2, SAA1, MFSD6, ESD, GSTO1, IL12RB1, ABCD2, PLIN4, BTG2, CAT, EEPD1, NLRC3, PBK, RELT, ARHGAP44, ELFN1, SERPINI1, RNF128, IL36G, PSMB3, SQOR, CCNE1, RAP1GAP, CCR1, SAP25, GLA, EGR3, PLAUR, PCOLCE2, CYP26B1, GSDME, EGR1, TWIST2, CSRNP1, RAD51, PCNA, CFAP161, NID1, MMP13, CHD7, DUSP4, TSKU, TNS4, GCLC, BTNL9, ADGRA1, BDKRB2, ABCC1, SPRY4, WFIKKN1, AOC1, COQ7, SEMA5A, GBE1, FTH1, UBE2T, DNAH6, DYRK3, TEDC2, AQP5, HSPA4L, CXCL1, ID1, SHANK2, FAM110C, ZXDA, LRRC8B, ID3, DNAJB13, SPRR2B, IER3, GREB1, MFAP3L, CDH24, PLET1, SHMT1, SRCIN1, ALDH3A1, GSTM1, SLC16A5, FPR1, ATP1A1, TMEM38B, PLIN2, GSTP1, CXCL5, FBXO2, B4GALNT3, PRTG, CD53, HMOX1, GSTA4, TALDO1, NOS2, FOXF2, GDNF, MYH11, NHP2, TBC1D2, TESMIN, ASIC1, BDKRB1, H2BC12, FAIM2, TMEM132A, LIF, RBM38, CIAO3, PRDX1, XDH, FLVCR1, CHD1L, FLRT3, PEX11A, IL33R, ADORA2B, SLC22A5, CADM4, HEATR1, DUSP6, LAYN, CCL7, CYP1A1, LIPE, PHLDA1, CDCP1, ASF1B, FOSL1, ITPRIPL2, SERPINE1, CHTF18, GRHL2, ITGB2, GSR, TXN, ANGPTL4, SLC35F1, SLC39A4, TECTA, DUSP2, LVRN, PRAM1, LAMC2, WDR93, ALPI, NAGPA, OTOGL, FGFBP1, TIMM10, PRKAR1B, NECTIN1, HMGCS2, ANGPT2, OLR1, STEAP4, DCTPP1, CFAP74, PITPNM2, SLC11A1, NEURL3, RAPGEF5, KRT14, GSTA1, JUNB, PADI2, ENTPD5, KLK6, APOB, ALPL, DEPDC7, AUNIP, EEF1A2, LTBP1, TSPAN12, SSTR5, LRP4, EEIG1, MARK1, CASP1, NUF2, PDE1B, GLYAT, ABCB6, CD300A, LRR1, SELP, FAM180A, MCM5, SLC40A1, SBK1, CDC7, SLC5A6, RAD54L, TNNT2, SLC25A33, TUBA4A, UPP1, GEMIN6, LARS2, PTPRN, TTLL7, SRXN1, TNFRSF12A, ETV4, PTRH1, CDC6, PLA2G4A, MITF, SLC1A2, STC1, PDK4

Column: PTR-40-6154-s001.xlsx-Sheet1-Unnamed_7
Genes (669): TINCR, PRCD, MERTK, STX11, GBP2, RTL5, MEDAG, LIMS2, SCX, ARSJ, ZBP1, DGKA, SEMA4G, SERINC4, SEMA7A, ANO1, DDO, CCDC80, RAB3IL1, GRIN3B, CDO1, HAS1, LNX1, KLHDC8A, YPEL4, PLEKHS1, H2BC6, SPRY1, SH2D3C, ACTA1, NR1D1, DRC2, UNC13C, RAB40B, TCN2, SFMBT2, PDCD4, LGI4, AIF1, SVEP1, CISH, NPNT, KLF8, PCDH18, NHSL2, MYL9, ANKRD37, OXCT1, RBMS3, COL3A1, CARNS1, IFI44, ABHD18, PRSS23, DCHS2, HTRA4, CD34, SPACA6, AMT, GPR17, JAG1, ITGA11, XRRA1, PCDH19, CSRP2, ROR1, AFAP1L1, XPNPEP2, FAM114A1, TBX15, PPP1R3B, CCN4, RGS11, MBLAC2, FN1, BCL11B, FSTL1, TGFBR3L, DDX60, KIRREL3, THY1, SAG, HECTD2, HOXD4, MSI1, DGKI, ARHGEF15, PSD4, ADD2, RTP4, TMEM240, ACTG2, ANGPT1, PROKR1, GFPT2, LMOD1, DTNA, ADAMTS10, RASSF4, TUBB3, HCN3, ANKRD13D, RCN3, GPR39, L1CAM, ZBTB4, OAS2, FZD2, CYP11B1, RGS8, STAT1, MAP2K6, FAM161A, KLHL33, SMOC2, DPEP2, PDE8B, H4C11, TUBB2B, PDE4D, SYT13, ADCY1, FAM20A, GGT7, ISG15, TMEM95, KIF5C, ACSS2, CTSO, KIF21B, HELZ2, BCORL1, WNT6, PRELP, ZMAT1, HAS2, EMC9, COL2A1, MAP2, RIGI, ADGRE5, KCNK3, LRRC71, LRRC17, TLCD3B, ASPN, OAZ3, AK5, GPC3, PAPPA2, MYL4, PKP2, UBD, AVIL, TNR, LLGL2, PIPOX, GAS6, AP3M2, CAV1, SEMA3F, GBP7, SCN2A, SLAMF9, MAMDC4, WNT10B, GPR137C, SMIM40, CACNA1A, CYP2S1, COL5A2, CLEC2D, AFAP1L2, TNMD, PIEZO2, SPARC, OSR1, CORO2B, THSD7A, OSR2, PDE2A, PRSS53, ASAP3, WDR38, GLIPR2, SLC35G2, KRT19, GLP2R, KRT15, APC2, GNG2, SORCS1, COL1A1, NTRK3, LRRC55, HID1, CBX7, P4HA2, IL1RN, CRELD1, TAGLN, PROB1, COL9A3, S100A7A, SMARCA1, TLE2, TMEM191C, SYNM, ADAMTS6, ECSCR, PLAC1, SPAG6, CASP14, LPAR4, SOCS2, TIMP3, CCDC17, OPN1SW, TMSB4X, ERRFI1, NUAK2, ADHFE1, EPM2A, RASSF2, LOX, DENND2D, MECOM, TNFAIP6, CREB3L1, SPIB, HGF, PAPPA, ZFPM2, IZUMO4, FXYD1, MFAP4, PHEX, TRIM17, HSF2BP, DNM3, KIF5A, FAM107A, CHRD, GBP3, SPA17, SYNC, TSPAN32, H2BC4, HIC1, GLI1, H2BC9, PLCD4, CRIP1, STX1B, VIM, MCAM, TRPV2, GDPD3, GPER1, NCAM1, MAPT, ADAMTS12, CCDC148, FZD4, FNDC1, LCAT, TMEM44, TM6SF1, ADAMTS15, IFIT1, SSC5D, ABCA4, GRIA1, MX2, MSANTD1, GPHA2, GADD45B, RAB36, RSAD2, KCNN3, LRP2BP, C1QTNF12, SFRP2, UNC13D, APLP2, NRBP2, FST, ADAMTS5, RNASEL, CLDN9, DHRS9, FXYD3, CD74, ALOX5AP, PLEKHH2, GPR75, SAMD9L, ECM2, PTN, MAP1B, IL18, GADD45G, PIWIL2, DQX1, ITGA1, ENOX1, GPR85, FHL2, NPR3, TDRKH, TSPYL4, MMP28, ADGRG6, USP18, LAMB3, MARCKS, ANKRD35, IRF7, NHSL1, ACTA2, TTYH1, EPHB6, EPHA4, COL20A1, SCRN1, NEGR1, PHYHD1, ANXA6, LBH, COXFA4L2, TBXA2R, COL28A1, SVIL, TCF7L1, PILRA, RASL11B, PLXNA4, FAT4, PLAT, CDC42EP5, SHPK, CAPNS2, AP3B2, RAB30, CFP, PDGFB, CFAP251, ABCA9, TLR6, NDRG1, PLAU, CNTD1, PI16, PDGFRL, SNX32, MMP9, CLU, ACTN3, FAM135B, EFCAB3, POSTN, STAT2, IKZF2, ITGB3, PAPSS2, MYLK3, GULP1, GPR88, PPARGC1A, ZKSCAN3, CYB561, TMEM140, EDN1, CLN3, SORBS2, NPY1R, EFNB1, LDB3, TNC, ULBP1, PRND, NPAS3, ARAP3, APOD, KYAT3, SP100, PLAG1, ISLR, COL6A5, TRPV1, CACNB2, PARP16, CD248, CLDN19, IRAG1, MT-ND6, SPON2, SEC16B, XAF1, MAGI3, SV2A, CCL5, NOTCH3, ABCB11, GIPC3, GATA3, WFDC12, GGT6, MAN2A1, HACD4, GREM2, SUSD2, PKNOX2, GFRA1, FMOD, RNF144B, GLT8D2, KRT7, PDE1C, THPO, LAG3, RBM20, S100A1, CNGB1, GP1BB, P4HA3, CALHM5, SIK1, FLT3LG, KRT13, ARNT2, PKIA, ZFR2, CYP27B1, VGLL3, CFAP46, ARHGEF9, TSC22D3, GBP6, AGER, PYROXD2, GJA5, SCN7A, SULT1A1, MAP3K14, CMPK2, AKAP12, TNNI3, SLC7A7, CDH17, BAAT, DLK1, SLC16A4, TCEA3, FBLN5, MYL6, HERC3, SOX9, PPP1R3C, ESPNL, ATP6V1G2, FAM227A, TBX6, CARD14, SLC27A3, PID1, HDC, LURAP1L, PCDHGB6, PSMB9, NPPB, RECK, ITGBL1, ACVRL1, NR2F6, SH3GL3, PAQR8, NPFF, KLHDC8B, WNT2B, MEGF6, GAS2, MYLK, PRSS27, PTK2B, H3C4, IFIT3, TMEM184A, CSDC2, ARHGAP31, ITIH2, ERBB3, CALML4, ARL4D, IP6K3, ATG16L2, CXCL12, MX1, ATP1B2, DCN, ARHGAP29, PTCH2, CDON, GBP4, VEGFC, PRUNE2, GPC4, TRO, RNASE10, CELF5, ABI3BP, COL5A3, RTL1, ODAD1, DHX58, H2AC6, ADAMTS16, SLC16A3, CHADL, VAMP2, RGS2, CCDC62, TPPP3, ABCG4, APLN, DLC1, PDZD7, EBF3, CCDC169, CCDC8, MTSS1, ACSL3, CYGB, MDFI, RUNX1T1, PARP14, PHACTR1, SH3TC2, AOC3, LGALS4, ADAMTS14, IQANK1, GBGT1, LBP, RGS20, COL4A6, AXDND1, APLNR, CCDC152, LPCAT2, IGF1, ARHGAP20, CPED1, RNF213, FBN1, SLAMF8, INHBA, TRAF3IP3, PITPNM3, APOL6, LCA5L, ITGB4, GPLD1, GPR35, CREB5, RIPPLY1, PTGER1, MUC2, TNFRSF18, CLDN2, SEC31B, TNFRSF14, PLCB4, CNGA2, APOBR, NLRP2, PWWP3B, OGN, H1-3, MFAP5, GJB5, VCAM1, GPR162, PPL, CSRP1, ARAP1, IFITM1, PHYHIPL, DPYSL3, H2AC19, FAM13C, SERPING1, PNMA1, UBE2L6, GLIPR1, PAPOLB, TG, ADAMTS1, TNFRSF25, BCO2, PLEKHA4, GLIS2, CBLN3, MN1, HYAL1, S100G, NOD1, KRT83, IGF2, RINL, NCALD, PHF19, ACRBP, IRS1, CAPN6, DDIT3, STARD10, ZAN, HDAC11, SYN3, FHL1, CAPS2, COL11A1, PRKCG, COMP, NREP, FZD5, TMCC3, MFSD2B, NEXN, WDR72, GHR, VEPH1, RUBCNL, GSTT1, COL1A2, SEMA3B, CXCL10, SEMA6A, PLAC8, CCL17, DBT, UPK3B, WT1, HOXA3, OMD, SNED1, RHBDL1, EFHC1, COPZ2, ACOT11, ADAMTS9, PRR33, DNAAF3, CDHR1, SPARCL1, SELENOP, TAP1, ANKRD1, LFNG, PDZK1IP1, COL5A1, PREX2, LRRC4C, LAMA5, TRABD2B, ADAM33, NOX4, EBF1

Column: PTR-40-6154-s001.xlsx-Sheet1-Unnamed_8
Genes (307): GLA, SHTN1, TMEM179, INPP5D, SYT17, HSPB8, SPRY4, NAV3, SLCO4A1, DMKN, GDNF, FOS, ALPL, DUSP4, ETV4, DYRK3, SLC35F1, OBSCN, EEF1A2, GSR, OLFM1, LRP8, TXNRD1, BTG2, STEAP4, LTBP1, IL18RAP, FER1L6, SMAD9, CSF1R, DUSP1, SNTA1, SLC66A1, VNN1, PIK3R5, ORM2, MREG, ACSBG1, PARVG, RAPGEF5, SPRR2B, RNF183, CCNO, CCL7, PEX11A, GCH1, IER3, CBR3, MAMDC2, IL33R, DUSP6, MYO16, MMP13, NOS2, MMP3, DNPH1, GLYAT, RNF128, KLK6, ASGR1, JUNB, IL36G, GGCT, BPGM, TWIST2, SSTR5, DNAJC12, NRN1, CDCP1, HPDL, SLC1A2, HEY1, NLRP3, GREB1, SYT7, PRRG4, LRRC24, SLC40A1, PLIN2, SRXN1, PTGS1, CCL2, MFSD6, PRDX1, GSTA3, BTBD18, TECTA, SLC20A1, DNMT3L, FTL, SLC25A5, TNNT2, LVRN, PLET1, TCF23, IL4R, SHANK2, PHOSPHO1, HAVCR2, ARHGAP44, CYP1A1, NLRP10, EGR1, GDPD1, GSTM1, HMOX1, SAA2, SLC39A4, CTSW, XDH, SAMD12, KRT17, OIT3, LRP4, FGF23, SELP, CSF2, ALOXE3, SQOR, GFI1B, TCN1, PRTG, PTGS2, PSCA, SLC48A1, KLF11, GSTA5, ABCB6, AUNIP, PLA2G4A, PRR7, FAIM2, ABCC4, EGR3, RGS4, ATP8B4, SLC15A3, ID3, CXCL1, FBXO2, KLF5, CSRNP1, CYP26B1, LIF, TALDO1, KRT16, PLB1, ENTPD5, LRRC8B, SMAD7, TUBA4A, PITPNC1, TMEM158, PTPRN, MYRFL, FEN1, APOB, CPT1A, TIGIT, ESD, GCLC, STC1, SERPINE1, ITGB2, ADGRF5, EGR2, ALDH3A1, SAA1, TMEM132A, SBK1, ITK, OSGIN1, ELFN1, ABI3, UPP1, SPTBN4, IL6, CFAP161, GDA, EHF, TTLL7, ITGB7, SYN2, AGRP, BLVRB, WDR93, IL1A, NQO1, NGEF, DUSP2, CXCL5, CD24, NRXN2, KRT76, SLC16A5, FRAT2, KLK10, CYB5A, UAP1L1, WFDC3, SOD2, FOXF2, PCOLCE2, FLRT3, PLCB2, PDE1B, RAMP3, CSTL1, BCL2L15, CD300LB, BRICD5, PLAUR, CD300A, DGAT2, DLGAP2, GPC1, HOATZ, NEURL3, ELOVL4, IER2, GSTA4, CD14, CADM4, PLIN4, SERP2, B4GALNT3, SLC11A1, ASTN2, CHD1L, CYFIP2, GSTA2, RND1, EEIG1, TLR4, GSDME, UBE2T, EPHX2, GRHL2, NLRC3, TAFA5, DNAH6, GTF3C5, MMP8, GSTO2, NR4A1, SLC22A23, EEPD1, KLK9, CALR3, KRT14, ZXDA, KCNJ15, WFIKKN1, DLGAP1, FGFBP1, PGD, PPARG, ID1, GPR137B, UBC, GSTA1, KLHL21, RAP1GAP, CCR1, ASB4, ANGPTL4, TRAF1, GCLM, EREG, CCN1, VGF, ATP8B3, USP50, EPB41, PDE2A, ZPBP, MARK1, ABCD2, CCL8, NKAIN1, LRRC8D, PDK4, PADI2, SLC22A5, ABCC3, ADORA2B, KCTD19, SLC45A3, TBXAS1, TNS4, FAM110C, GIPC2, LGR6, FOSL1, GRHL1, BDKRB1, SYN1, ZFP36, RELT, MMP10, HMGCS2, ID2, DEPDC7, PHLDA1, COPRS, BDKRB2, IL12RB1
